Paper: PMC10266503
Gene lists read by software from the paper's tables and supplementary files (Rummagene). Names were converted to human gene symbols, whatever the organism studied; row order is not kept.

Column: main.pdf-5-Fun; main.pdf-7-Fun; main.pdf-23-Fun
Genes (11): F12, F5, MAMLD1, F9, F3, ATP5PF, F7, F11, F2, F8, F10
